Paper: PMC6580595
Gene lists read by software from the paper's tables and supplementary files (Rummagene). Names were converted to human gene symbols, whatever the organism studied; row order is not kept.

Column: 12864_2019_5888_MOESM3_ESM.xlsx-Supplemental_Table_1-Table_S1_Results_from_vemurafenib_resistance_screen_in_A375_melanoma_cells
Caption: We next analyzed insertion site data from the vemurafenib- and vehicle-treated A**3**  Table S1. Results from vemurafenib resistance screen in A375 cells. (XLSX 14 kb)
Genes (9): VAV2, BRAF, MCF2, VAV1, CRB1, RAF1, HOOK3, LPAR1, FBXW4
